Paper: PMC10344823
Source: Rummagene, which extracts columns of genes from supplementary tables. Genes are given as human symbols even where the study used another organism, and not in the table's order.

Column: main.pdf-2-et
Genes (9): BTAF1 HSPA9 PROK2 CA2 CA1 CA4 PKM PLVAP CA3

Column: main.pdf-3-Code
Genes (8): SERPINA4 SERPINA1 PI3 SERPINB1 BRS3 EPHA3 EPHB3 EPHA8
